Paper: PMC7029434
Gene lists read by software from the paper's tables and supplementary files (Rummagene). Names were converted to human gene symbols, whatever the organism studied; row order is not kept.

Column: PHY2-8-e14373-s001.docx-0-Gene_Symbol
Caption: Click here for additional data file
Genes (36): ADAMTS9, ARID5B, BTG2, C2CD2, CEBPA, CEBPB, CEMIP2, CISH, COX14, CSRP2, CTNNAL1, DEPP1, DUSP10, ENPP2, F3, FOSL2, G0S2, GLUL, HILPDA, LRRN3, MACIR, MAP2K6, NPY1R, PDE3B, PFKFB3, PTEN, RASD1, RND3, RNF217, RWDD2A, SLC1A3, SLC39A14, SYBU, THBS1, TWIST2, ZFAND5
